Paper: PMC9633965
Source: Rummagene, which extracts columns of genes from supplementary tables. Genes are given as human symbols even where the study used another organism, and not in the table's order.

Column: DataSheet_1.xlsx-Sheet1-HNP1
Caption: 120 genes associated with pyroptosis were included in the analysis and are listed in **Supplementary Material 1**  Click here for additional data file
Genes (119): AGER, AIM2, AKT1, ALK, ANO6, ANXA2, APIP, APOL1, ATF6, BCL2, BECN1, BIRC2, BIRC3, BNIP3, BST2, BTK, CAMP, CAPN1, CASP1, CASP3, CASP4, CASP5, CASP6, CASP8, CD14, CD274, CEBPB, CHI3L1, CLEC5A, CPTP, CTSG, CXCL8, DDX3X, DHX9, EEF2K, EGFR, ELAVL1, FADD, FGF21, FOXO3, GBP1, GBP5, GJA1, GLMN, GPER1, GSDMA, GSDMB, GSDMC, GSDMD, GSDME, GSTO1, GZMA, GZMB, HDAC6, HMGB1, IFI16, IL13, IL13RA2, IL18, IL1B, IL1RN, IL32, IL36B, IL36G, IRF1, IRF2, IRF3, IRGM, JUN, LRPPRC, LY96, LYST, MALT1, MDM2, MEFV, MKI67, MRE11, MST1, NAIP, NEK7, NFKB1, NLRC4, NLRP1, NLRP13, NLRP3, NLRP7, NLRP9, NOS1, NOS2, NR1H2, ORMDL3, P2RX7, PANX1, PARP1, PECAM1, POP1, PRDM1, PRF1, PRTN3, PYCARD, PYDC2, RIPK3, SERPINB1, SIRT1, SQSTM1, STAT3, STING1, STK4, TET2, TFAM, TNF, TP53, TP63, TREM2, TUBB6, TXNIP, UBE2D2, VIM, ZBP1

Column: fonc-12-1021775.nxml--id
Caption: a prognostic model containing five genes was determined by multivariate Cox regression analysis ( **Table 1**)  Multivariate Cox regression analysis to screen out the key RBPs most relevant to prognosisGSDMEDHX9TREM2SQSTM1GLMN
Genes (5): DHX9, GLMN, GSDME, SQSTM1, TREM2
